Paper: PMC13785106
Gene lists read by software from the paper's tables and supplementary files (Rummagene). Names were converted to human gene symbols, whatever the organism studied; row order is not kept.

Column: v1.xml-Table_2-Gene_ID
Genes (13): C1QTNF7, CELF2, CXCL5, DCAF4L2, DCAF8L1, ERVFC1, HNF4G, KDR, MDGA2, PKP1, SLCO4C1, UNC13C, WDR72

Column: v1.xml-Table_2-Gene_Name
Genes (12): C1QTNF7, CELF2, CXCL5, DCAF4L2, DCAF8L1, HNF4G, KDR, MDGA2, PKP1, SLCO4C1, UNC13C, WDR72

Column: v1.xml-Table_3-Gene_ID; v1.xml-Table_3-Gene_Name
Genes (14): BPIFB4, CA9, CDH6, DDC, DRD5, EDN3, GALR1, GRIK3, GSG1L, KLHDC7A, PCK1, SIGLEC6, SLC1A6, VIT
